Paper: PMC3751588
Source: Rummagene, which extracts columns of genes from supplementary tables. Genes are given as human symbols even where the study used another organism, and not in the table's order.

Column: v1.xml-Table_1-Nearest_gene
Genes (8): STK24, LHFPL3, LRRN2, PLCL1, ITPR3, SLCO6A1, GPM6A, ATXN2L
